Paper: PMC4090750 (part 2 of 3)
Gene lists read by software from the paper's tables and supplementary files (Rummagene). Names were converted to human gene symbols, whatever the organism studied; row order is not kept.

Column: mmc2.xls-Table_E1_table_csv-GeneName
Caption: Table E1
Genes (1946): RASSF4, NDUFA1, EEA1, S100B, FLYWCH2, SERPINA3, GOLGA4, LSM7, ADIPOQ, LPP, SDHAF3, MFAP5, HSD17B2, CIB1, CSMD3, ACO1, ARL4D, JCAD, C2CD2, NR4A1, ALDOA, GPD1, PRRC2C, NDRG2, TAP2, GPRASP2, FOLH1, PRRT1, TPD52L2, CEP68, ZNF280D, IDH3B, NSRP1, ZNF263, HTATSF1, RSBN1, TMEM192, LTBP2, CTSL, PPP1R12B, CA2, BSPRY, SNORC, SP5, ZNF862, ZSCAN18, IFNGR1, IL1B, PTPRM, CD163, PPP1R13B, FAHD2A, DNAH8, RAD21, NADSYN1, ATP6V0B, TTI1, TSGA10, C18orf21, ANO6, TOM1, TET1, FADS1, B3GNT2, GBP1, PEX11A, ADCK1, TSPYL2, SLC26A3, HDAC4, PDGFRA, RTN4RL1, CCDC102B, EBPL, PARP9, HCLS1, PDE6A, YWHAG, HLA-DRA, DHRS11, PDCD10, GRAP2, DPP3, PLIN3, FAT1, SGCE, LGALS7, PADI4, HARS1, SYCP2, ALDH6A1, NOSTRIN, SORBS3, ELAVL2, FKBP8, DKK2, IQCH, SCGB2A2, PRKCSH, UBE2Q2, YBEY, MMP9, UBE3C, SRPK3, VPS28, LSAMP, BCKDHB, LCK, FMO4, SLC7A4, HSD11B1, MERTK, FITM2, CYP3A4, MGMT, PNPLA3, HPF1, SETD4, ATAD3B, SUN2, ACTG2, TRMU, PTMA, STAT5B, DCAKD, ZNF737, ETFRF1, SLCO4C1, GCHFR, LGALS7B, SLC25A35, TAF3, TOP1, HSD17B14, PNLDC1, CPVL, PACS2, LIMK1, DESI1, NFKBIZ, TNNT2, TP63, TPD52L1, CARS2, NGF, ABCA5, CYB5A, DES, CRACR2B, TMC4, SLC44A1, RAD51B, C1orf122, IBA57, MT-CYB, MDFIC, DNALI1, NME2, CPSF7, MAPK11, IFI44, ZNF254, FGL2, ENPP1, NXPH4, PHYHIP, CLDN12, UQCRH, PLP1, RNF167, PSME3IP1, ABCA3, H2AJ, EMILIN3, ABCB9, MRPL38, R3HDM2, KDM3A, C9orf78, CNBD1, GPR12, MACROD1, YARS2, NRG2, GDPD1, MAPK8IP2, RBMS1, RNF181, DHRS3, LCE6A, HUNK, TYR, BBLN, PKD1L2, TUBB2A, C1orf50, CHIT1, TINAGL1, ARF6, RUBCN, LCP1, NECAB3, AZI2, MAML3, UQCR10, CHRM1, CAPZA2, FAM162A, PRDM5, SOAT1, RPS6KA3, LRATD2, EIF4A3, LAMTOR1, DMWD, SCN11A, SLA, ATF6B, LATS1, SPRR2E, DCTN2, CALU, SLC16A14, FGFBP2, S100A4, NIPAL1, GNAI1, GLDC, FYTTD1, UBA1, PNPLA7, TNXB, LTBP1, RABGGTA, MUC1, CCL18, PRKCH, TMEM260, NMRAL1, FOS, DUSP10, HSF4, PASK, TMEM186, ATN1, EDNRB, KCNK5, HMGCR, CYSTM1, APBB3, ZNF418, SLC35F6, IFIT5, TLCD1, PDHA1, KLF15, LYPD5, PPARGC1B, PCED1A, ADORA3, H2AZ2, ANGPTL1, IDH1, TMEM8B, POLDIP2, ELF1, ETS1, RPL26, GEN1, ANAPC5, TBC1D12, DAPK2, URB1, ACSS2, LYPLA1, TEX9, IFI16, NTN1, LEO1, TMEM131, HMGCS2, GRIN2B, DGCR6L, MRPS33, HOMER3, GK5, DMAC2L, PIGW, ZCCHC24, TENT5C, METTL2B, KLK8, ALOX15B, GJC3, NDUFS2, OS9, IL36G, RNF6, CRAT, ZDHHC2, ZFTRAF1, KLK9, ANKRD11, RGSL1, RAC2, TMSB4X, KRTAP2-3, KRAS, WFDC12, RLIG1, ANGPTL2, DLL1, GABRE, TBCD, PLEKHN1, MYO18A, ERV3-1, SFXN3, FDPS, SEC14L2, ENAH, VPS25, ZC2HC1B, PAK1IP1, ATF7IP2, AP1AR, MAPK8IP3, H2BC12, LIPE, WRNIP1, DHRS7B, PAFAH1B2, CAPZB, LMCD1, GCSH, TRIM2, PYCARD, FBXL7, ECHDC2, RPS16, ALDH1L1, POLR2M, RB1, CCDC186, BCL9, STX6, CCN5, PON3, BCAP29, MANEAL, SPIRE2, CCDC17, ISOC1, CYP39A1, GAL, CTSD, ALDOC, FAT2, SRD5A1, CYP4F22, MT-ND5, PPP1R15A, ANKIB1, CBFB, MFAP4, ACAA1, NPNT, MPC2, CLSTN3, NRARP, PEX3, PLA2R1, GLT1D1, PPP1R1A, RAPGEF6, TADA1, NDUFC2-KCTD14, ZNF875, QKI, MRPL30, FBXW8, EGFL6, UQCRC1, ADH5, AKR7A2, PGAP6, MMD, PLXNB3, FAM117B, SNX6, NDUFB11, ATAT1, HEXB, DYRK1B, PKLR, ITGAM, CTTNBP2, ABHD5, ANXA3, PIR, LIPG, ZNF415, AATF, TMEM164, RBL2, SPRR2G, NDUFS8, ARHGAP44, TMEM14A, CACFD1, SAT1, CST6, PLEKHJ1, RFC1, TMPRSS11E, PTBP3, TST, MTERF2, COL4A2, SAMM50, SKIC3, ARPIN-AP3S2, TYRP1, TTLL4, EIF4G3, DPYSL3, TCEAL9, ITIH5, PDP1, CACNB1, ERRFI1, FASTK, CFAP54, TPM2, CBY1, MEGF6, MB, LDLRAD3, DPP8, MIGA2, SGCA, ALKBH3, OGFOD3, NDUFA10, IFIH1, DHCR7, PPIB, PHLDA2, CFP, SCAP, SCAND1, DNAJB14, VWC2L, ARPC4-TTLL3, CDK10, PGAP3, KLF9, DNAH1, NINJ1, DEGS2, GNA14, BCL2L14, RASGEF1B, ELK3, ZNFX1, SYNGR1, SEC22B, ABHD12, GAS1, GMDS, SPATA6L, HACL2, NUDT7, SLC43A2, ZNF117, GLYATL1, PRDX2, LGALS1, S100A14, KIF5B, C3orf62, LY6D, GPR183, PLEKHA1, ERBB3, IRF1, TRIOBP, IGFBP6, GPI, KRT10, VCAN, PILRA, TMEM50A, SYPL2, KIT, SLC27A5, SIRT1, RASAL1, RMDN3, TMEM14B, TFB2M, DGAT2, PKIB, ARL4C, SPAG16, ATP6V0A4, FBP2, ABCB8, SHROOM3, TKT, ST13, ZNF439, AP3B2, PLIN5, UROS, ZNF609, DPYSL2, FAM3A, PDHX, TBC1D10A, RDH11, LILRB4, ERAL1, ITPRID2, HEXIM1, PLA2G12A, TG, RPS5, DENND6B, C1QTNF12, ANKZF1, TCTA, ZNF524, HEBP1, ACADVL, ACTR2, NDUFAF7, GPR15LG, C19orf18, ALAD, NTRK2, ELAPOR1, ADSS2, LUZP2, GCFC2, CTSC, ENDOV, B2M, SPHK1, PEX16, SLC25A34, CDH8, CYP1A1, ESR1, NIN, COL7A1, ACBD3, NRG1, KIFC3, ZDBF2, PUM1, CHKA, KDM2B, GPAM, DGCR6, OTULINL, HGD, FARSA, RASD2, EPSTI1, PDE1A, CYP4F3, CYRIB, APRT, FSTL1, TSPAN1, RBM47, ZYG11B, GDF15, CLDN8, TGM5, LDHB, CDKN2AIP, FAM241A, FKBP7, GDI1, TUBA1A, CCDC32, ARHGAP32, JAGN1, RBFOX1, GREB1, DDX47, AAAS, ARHGDIA, SNAPC5, UBLCP1, SPINK1, EFR3B, UFL1, TSPAN6, MOSMO, SHARPIN, TREX1, PC, LCE3D, LCP2, ADAMTS3, TMEM254, PPP1R37, LDAF1, CYP4F2, SH2B1, SAMHD1, ABHD10, STK17B, ACOT4, SPDEF, ME1, PAIP2, AGPAT3, CLCA4, ITM2B, ZNF793, CUL7, SUN1, ZYG11A, MPZ, SHF, CIDEC, KIAA1191, PHB2, MOXD1, CYP4F8, SVIP, TUG1, EPG5, UBA2, GDAP1, ATP5PO, ID4, GRIK3, NMRK1, CKAP4, MT-ND4, EIF4A1, RASEF, ODC1, KRT19, DUS2, UGT2A1, DCAF8, SLC22A5, TPPP3, TEX264, TSC2, SLC39A7, MFSD12, STAC2, SDC3, KIF13B, LRRC10B, NADK, SYCP2L, D2HGDH, PDE4DIP, MGST1, RRP7A, COL4A5, NXN, XPO1, PLPP3, TOMM40, SBSN, LLGL1, SAXO4, S100A7, ZNF789, RAP1A, PLEKHH1, ADTRP, CUTA, NRBF2, ARSF, STRBP, CMKLR2, ALKBH5, ANXA6, CLASRP, LARGE2, UBE2E2, TNFRSF19, CEACAM7, MNAT1, FNDC4, FAM234A, ATPAF1, NTPCR, PDS5A, VIM, CLYBL, MOB2, REST, RGCC, CPEB2, PHLDA3, KLHDC8B, PHC2, ATP11B, LRRC8D, DNASE1L2, FAHD2B, EMB, GGPS1, PCK1, NID1, ELOVL4, DPY19L1, GSTM4, MOGAT2, C2orf68, SP3, GPT2, GBA2, ACAD8, RNMT, RGS9BP, MYC, SYCE1L, PON1, ARHGAP15, SLC25A17, LOXL4, SEMA3G, FBXO33, LTF, ATRIP, AKR1A1, BCL2, IQCK, CPED1, FKBP2, AKAP8L, SNX10, CEACAM1, MAP1LC3B, MGAT4A, HSD3B1, DGKB, TTLL3, CCL13, KSR1, PFKL, PRADC1, ECI1, TMEM134, SLC50A1, SUGP1, G6PD, ADAM23, SLC16A9, AHSP, BTD, NSMCE1, GZMH, CAPN13, PLS1, BLCAP, AARS2, RWDD2B, GRIP2, SYN2, KLRK1, DNAJC11, ACOT2, OTUB2, POLR1A, ITSN2, ACTN1, ADAMTS2, GLIPR2, DDIT4, CPT2, EGR1, PCBP4, LDHD, SLC25A1, PHLDB2, SLC37A2, DCK, GZMA, PPP2CB, CD52, FAM151B, MKNK1, CPA3, CNTFR, HID1, SLIT3, C16orf89, RCN2, FHIP1B, GABRB3, ARRB1, TTLL5, MOCS1, NAT9, SLC44A3, EPS8, CHI3L1, SORL1, EVPL, JPT1, COQ4, MPP7, CLCN7, KLHL17, NQO1, CNOT2, PFKFB4, AGTRAP, ZNF682, ALDH3B2, PCP4L1, ZNF83, RILP, BRI3BP, FAM81B, TTC39B, NPEPL1, MRPS26, SH3BGRL2, ACAA2, SDSL, MTRES1, ACAT2, ARSB, PALM2AKAP2, SRD5A3, GDF10, FIZ1, RPL30, GOLIM4, KRT17, IL17RB, ARHGAP29, HAO2, GGH, IQSEC2, SYN3, WDR83OS, PHB1, PLPP5, LPCAT3, CCDC71, SPX, PRKAR2B, SCN3B, RNF126, WIPF1, NDUFA9, PPARA, COX8A, IGFL2, MTMR6, ECPAS, FBN1, RNF121, EBP, TNPO1, P2RY14, BSG, G0S2, LCE2C, MRPS25, ALKBH4, NDUFAF5, ELOVL3, MCU, CUX2, TRIL, POMGNT1, CXCL9, TRPM3, DPCD, NR1H3, HMGB2, GNPAT, GASK1A, EVI2A, ALDH1B1, U2AF1L4, TBC1D5, AGO4, TMEM141, SERPINB8, HMGN1, PAFAH2, HBG2, SPINT2, CALHM5, PRKD2, CNIH4, HNRNPR, ACADM, SUDS3, CES5A, XBP1, ZNF586, ZNF134, TTC12, DNASE2, ATP12A, PM20D1, RPS13, ZMAT5, BCKDHA, MAPKAP1, BRD10, DDX27, GCAT, SLC25A18, ZBTB38, AKAP1, ERLIN2, WDR13, ITGB2, CHIC2, LURAP1L, VMAC, HLA-DQB1, EXD3, EML1, EIF4G2, PITPNM2, SEMA4F, AWAT2, PRSS8, RIMS4, PCSK1N, TAF7, FAM20C, FASN, TAF6L, IER5, RANBP9, TBX6, SLC25A25, ALAS1, FAAH, TWF1, LAPTM4B, AMD1, FRAS1, FADS2, KLHL23, ATP2A3, SMUG1, MS4A6A, STRN3, UBIAD1, KRT4, MT-ND1, SLC46A3, CYP2R1, PLD3, CHCHD10, ZMIZ2, AMACR, WWC1, FN3KRP, KRT18, SLC27A2, TAF4B, SRGN, ZNF429, PEX19, PSD4, ISOC2, TDRD10, STARD10, ESPN, PSAPL1, PLPP7, TNNC1, SHLD2, DLST, TMEM115, LYST, RBFA, RBM6, SMAD3, KRT7, BAX, HADH, NME1-NME2, FDFT1, LIPH, ACSF2, APOL3, TSC22D2, MSRA, CANT1, LCE2A, TRIM66, ZNF580, MTUS1, CD8A, ACP6, CILP2, LONRF1, ZNF433, SPNS2, ACSL5, RPL11, SMARCA4, ZNF800, RAB10, MMAB, PTPRC, UBE2D2, COXFA4L2, KLF3, SLC5A9, RXFP1, IQCN, ATP10D, IDH2, TMEM97, ABHD14B, B9D1, HIVEP2, IDO1, SF3B2, MTHFD2, PLA2G7, DCTN4, SULT4A1, CCDC124, TIMM50, VWA8, FABP7, MAN2C1, ITFG2, HS3ST5, NDUFV3, LCMT2, CDKN1A, CHST14, CPLANE1, PPP4R1, MAP4K3, PRR12, ASPN, TMEM91, RPLP0, CALM2, CDH1, ZNF66, ZIC1, SLC38A6, TEN1, ADA, VBP1, BDH1, RPH3A, ATE1, RRAGC, SCAMP4, SEC23A, C19orf53, AADACL3, GABPB2, GRHL3, DNMT1, LRATD1, TMEM143, HMGCL, THBS4, LCE2D, CPD, NR4A2, PTDSS2, PLIN1, HIVEP3, ITGB1BP1, LAP3, KNSTRN, PGAP2, MVK, FABP4, WFS1, FMO2, SLC1A6, MT-CO1, AGPAT1, DUSP14, TOP6BL, MDGA2, FAM167A, DPY19L3, DNHD1, PCP4, HAGH, NFU1, STK39, SYT11, INPP5A, EIF3J, RETREG1, ZNF516, PGRMC1, RIOK3, KLF13, PPDPF, SERPINB3, PPIL2, DEGS1, PHETA2, CS, ING2, GNA11, MAGIX, TRPM4, TMOD3, SET, RPL13, KRT6B, INPPL1, C11orf52, PLEKHF2, CCP110, LIMK2, PLEKHA2, DPP6, PBX2, ZP1, CMTM8, CNN1, IL1A, APOBEC3A, CCNF, RETREG3, PPARGC1A, THYN1, ZBED3, ME3, MSRB1, TMX3, ACLY, POLG2, PYGB, DESI2, MYH14, ERG28, FAR2, KRT9, ST6GAL2, RAB3GAP1, GET4, PLCH2, PPM1G, C1S, NUCB2, LMO7, VRK3, MAP2, TXN2, GPR158, H2AC8, WDR48, DR1, ROBO2, WDR55, PLIN2, SH3TC1, ARFGAP2, AWAT1, LPIN3, EPHB4, ZBTB33, SLC25A53, PEDS1, ORAI3, MR1, UPB1, EIF3F, SPTBN5, ETFDH, CRELD1, CD3G, WDR81, DDX41, GAMT, TP53I3, PARVB, IVD, TMC6, RPS4X, KLC4, MSLN, ERI3, RPS3A, EMC10, RTP4, PMM1, ITGB1, EMP1, SLC25A20, LRG1, SMCO4, AGR2, NCCRP1, UBE2QL1, EID1, SCGB1D2, SEMA3A, PLOD2, RAB31, ASIC3, HPSE2, SEMA5B, RPS25, SLC25A5, CAP1, CRCT1, SMIM7, UBE3B, PCTP, PHOSPHO2, ACSL1, ADGRG2, FOXC1, IMPA2, ATP6AP1, ARID4B, EIF2AK3, HILPDA, FXR2, MPC1, GSTK1, SMPD3, SMYD5, CDKN2D, RPL13A, FBXO2, EREG, CREG1, TBC1D14, DPP7, NSD2, ZCCHC9, TRIM8, SULT6B1, PAIP2B, CSKMT, PTPRG, RBM34, ICOSLG, CFTR, FOXP4, ACKR3, F13A1, JUP, ENC1, KCTD17, SRA1, ANKRD22, SLC66A1, KCNH5, FRMD4B, NDUFAF1, ZNF267, SLC39A11, TGFBI, FOLR2, JUNB, NEXMIF, EDF1, YBX3, FAM171A2, TUBB4A, AFAP1L2, LIG1, ELOVL1, MROH6, ATF7, RNLS, VANGL2, STUB1, SPRR2B, HNRNPF, NLGN4X, CELF2, DDO, RPS19BP1, KRT79, ADAM9, ANKDD1A, ZBTB45, RPL22L1, TMEM25, SLC31A2, LMBR1L, ARL2BP, AP1B1, ST3GAL5, CSTB, NRXN1, SIL1, NOTCH3, NFE2, SPRR4, NIPAL4, FLT4, DRC8, TRAP1, INSIG1, NUDT16, CASP6, HADHB, PCYT2, ACTR3B, PIGV, ELN, CMIP, CKS2, PNPLA5, MSMO1, PLSCR4, H1-2, NAA10, MBOAT2, IDI1, PECR, PRMT7, CIDEA, MCOLN1, NDOR1, MYEOV, CARD18, MEGF8, TSTD1, CENPB, MACROH2A1, SRSF3, SLC35B1, TAF1C, HIBCH, NUDT16L1, NRN1L, DPP10, DNAH17, PMVK, NAA38, FBN2, CYTH3, CD47, BET1, SUOX, TLCD3A, THUMPD3, LGR5, SLC2A4RG, BCAT2, RTKN, APTX, ST6GALNAC4, LCE1C, PFDN5, OSTM1, NOL4, PLEC, PXMP2, TBL3, SYTL1, ABHD14A-ACY1, PLXNC1, UCN2, MCM6, MYBBP1A, ZNF652, SNRPA, MYCBP2, PPM1M, LOX, TAGLN3, IL31RA, COMMD6, ACSL3, LONP2, NPLOC4, ARID5B, NECTIN2, GLRX5, RPS27, PGM2, ATP6V0C, TMEM41B, CTSS, CWF19L1, SC5D, ACSBG1, ACY1, IL20RA, CDRT4, MAPK15, RSL1D1, PARD3B, AGPAT2, PRRC1, RAB15, CFAP70, TRUB2, SMIM3, ITPKB, CA6, PNPO, HSPA12B, GLRX, ACOX3, EPN1, ANO9, MAN2A1, PSD, ASPRV1, CDIP1, NDUFA3, RAN, SIRAL2, VSNL1, SATB1, ARHGAP4, CDC42SE2, CBX6, BLMH, SSB, FLOT2, DUSP2, EFNB2, GPX4, SERINC2, CDHR1, RIMS2, ANKRD9, ANKS6, LYPD2, LPIN1, XDH, AURKAIP1, RCAN1, GPX3, RMND5B, FBXL15, FLNB, LIMA1, SNX13, ADAM15, PRP4K, PDGFRL, NMI, TMEM87B, SLC24A3, SLC16A11, PABPC3, TLCD4, TTC38, DCD, TAB2, RRM2B, ANTXR1, LARP7, SPP1, PLEK, FOSL1, CNOT12, ORC4, CTNND2, RALY, PEDS1-UBE2V1, ATP5MK, UNG, MX2, BCKDK, PEX11G, DUSP16, SSBP3, ZNF512, LAMA4, SLC25A11, NISCH, SBF2, CCNG1, PPP1R15B, RASSF6, GSTZ1, SGPP2, SS18L2, DBT, TMED5, IL20RB, APMAP, PDCD5, ABHD17A, LRRC8B, CEACAM6, ELOVL5, KDM4C, C14orf93, NDUFS5, APOD, TNFSF10, TMEM139, RPH3AL, SLC25A33, OGFRL1, MCCC1, MT-CO2, CHADL, RBM42, INPP1, SLC19A1, LOXL2, CERS4, CDA, CYB5R1, CCNDBP1, DLD, EGLN2, MRTFB, TANGO2, REM2, IL34, GATA6, GDA, UBAP2, DARS1, BEAN1, COX17, LRRFIP2, ATP5MC3, EPB41L2, POMT1, WLS, TAGLN2, NDUFC2, QPCT, LZTR1, QRSL1, HAT1, IRF2BP1, MRPL21, N4BP3, DERA, KITLG, GPC4, CETN2, ADAMTS12, ICA1, SMO, ZNF544, DZIP1, EARS2, DCXR, REEP3, ARHGEF19, GGT6, SNAP23, ID2, ACAD10, SLC39A14, FGFR2, POLR2H, F3, ACOX2, MLEC, SCD, KIFBP, OSGEP, APOC1, FIS1, ZNF675, IFT52, FAXDC2, RPL27, GCOM1, G6PC3, ANGPT1, NRCAM, APOE, LAMA2, COX18, LIX1L, TCOF1, RAB12, FN1, AXDND1, H2BC5, REEP6, ARK2N, ADH1B, ETFBKMT, KIR3DL2, TRARG1, ANGPTL4, FIP1L1, SQSTM1, RASSF5, MTUS2, ITGA3, LPAR2, USE1, ZNF329, SERTM1, STX12, GULP1, XYLB, ZEB2, CALML5, CDC42BPG, EDEM1, VPS39, PIK3C2G, MPEG1, DNAJC30, RAB29, WNK2, SLC30A10, GSKIP, DHDDS, LEF1, JAK2, SLITRK4, CCDC57, ETV4, FADS6, RECQL5, SYNE4, PEBP1, PSAT1, ATP5F1B, TMT1A, F2RL1, NOP58, LARS2, C11orf24, ABCA1, LAPTM5, CADM1, SGK1, ACSM3, CCDC159, CHST3, TMEM109, TMEM219, ANPEP, SLC25A24, TBC1D22B, GRAMD1A, ZNF672, LGALS12, UEVLD, MEX3D, PRRX1, NPL, FYCO1, PTPA, MRPL53, TRIM55, ASB1, IL17RC, C3orf80, CDK5RAP1, AKR1D1, OARD1, ETHE1, ENTPD6, CXCL10, GJB4, APOA1, TMBIM6, PRRG2, TMED1, CD59, MEX3C, C2orf72, MTHFSD, ENDOU, WDR76, THOC7, DDC, EI24, GRIK2, GATD3, HMGCS1, SLC27A1, FAM3D, OLAH, DHCR24, GBP5, KRTCAP2, UQCC1, HM13, ENTREP1, IRX6, CHLSN, PDZK1IP1, RBP4, SYT1, PCDH1, NRG4, HIGD1A, MRPL33, MGA, FAM114A1, ANXA4, SFI1, TECR, KLF5, SIPA1, EXOSC1, MED1, DUSP1, MPV17, ARPC4, TMEM268, LACTB, DOK6, TANC1, PADI2, SPAG7, TESK1, TMEM117, SNAI2, CALML3, GSS, ITM2C, SGK2, FAH, TACR3, ZNF90, RRBP1, ROBO1, GPCPD1, MALRD1, RSBN1L, FBH1, COPG2, PGGT1B, COX7A2L, MTMR12, CYP27A1, TXNDC11, PNLIPRP3, ATP5F1A, LY6E, ADCY7, DIRAS3, TBCEL, ZFPM1, MMP1, CLMP, USH2A, DSG3, CCDC86, SHMT1, MAN1A1, DHRS9, TNC, ENPP4, EIF2AK4, ECH1, PRF1, CPEB4, CDKL3, JAG2, ADGRL2, DUSP4, NRTN, SGPP1, PPP1R1B, MNDA, NDEL1, RCL1, YIF1B, TPK1, SARM1, VWC2, PIP, RO60, DTX4, CCDC142, KDSR, DDX21, CAMKMT, GLRB, DOP1B, CAMSAP3, MRPL41, KBTBD4, TFE3, HACL1, VPS26B, GPSM2, ROS1, ZBTB44, ZNF667, GABARAPL1, LYNX1, NECTIN4, UNC5B, PCK2, RGS7, VMA22, GRIPAP1, FBP1, MAD2L2, MMAA, KLK12, FBXO32, MRPS18A, TWSG1, GFUS, NDUFB7, HIVEP1, FTH1, KLHL13, CLDN7, ACO2, CLDND2, USF2, RAB17, COL4A1, MECR, OTUB1, GPT, DMD, BBS4, SMG5, GIGYF1, HAL, COPS6, MLLT1, RORC, PKD1L3, LCE3E, PILRB, CCDC8, LPL, MUCL1, RPSA2, SOX5, ADGRD1, VXN, PQBP1, AACS, RPL24, MED25, OBSL1, AGPAT4, TMED3, RAB8B, KANK2, ARG1, TENM2, AUH, TRAPPC8, PRDX5, COQ9, LUM, IFI27, SLC67A1, BCL7B, CNDP2, ZFAND2B, THRSP, PDZK1, FAM219B, JADE1, CFAP410, SMOX, ZKSCAN1, ATP5F1D, PSMF1, SRP9, CPNE4, TOMM22, IK, ZNF493, HS3ST6, ZNF497, FOXN2, ERP29, TRMT44, CLTCL1, MOGAT1, ACOT7, PDCD11, ZNF718, LAMP3, AR, PREX1, PHYHD1, COL8A2, NRAP, PICK1, RAB13, NSDHL, ENPP2, ATP2B4, GOT1, ANAPC2, NDUFS7, STRN4, TVP23C-CDRT4, LINGO4, ZFYVE9, OFD1, DOCK8, RNF138, SELE, LAPTM4A, AP3S2, ACP3, PCCB, XPOT, CPTP, MVD, AADAC, ACOT13, TOR2A, SMC1B, RASSF3, DDR1, CDK2AP1, DPT, COPE, PDXK, CXCL11, C2orf15, POGLUT3, NME3, FUZ, HLCS, SLC35A2, RBL1

Column: mmc8b.xls-Table_E6b_EdgeR_analysis_FLG_wt-GeneID
Caption: Table E7b
Genes (59): RUSF1, FHL2, RDH16, FLG, ARSI, RANBP10, TNFRSF12A, IGFBP2, TOR4A, CHI3L2, TSC22D3, NMU, PRICKLE2, ALKBH7, GLRX, S100A7, ZNF77, PWWP3A, S100A8, SLC37A2, G2E3, GJB2, FRMPD1, CDC42EP5, CLOCK, S100A9, POU2F1, RPL18A, HSDL2, SDCCAG8, AKR1D1, SLC31A1, GPX2, F2RL1, CACFD1, SERINC2, SMG6, SLC26A2, MUC15, MAOA, SPRR2D, ARAP3, CDH18, C1QTNF1, FKBP5, ABCA1, LRRC8C, PRCP, NUDT8, CCDC127, DHFR, ERMAP, MAP1LC3A, HNRNPDL, TMEM176A, DNASE1L3, GPRIN2, FCHSD1, MDGA2

Column: mmc8b.xls-Table_E6b_EdgeR_analysis_FLG_wt-GeneName
Caption: Table E7b
Genes (59): DHFR, SLC37A2, ABCA1, CDH18, TSC22D3, FRMPD1, MDGA2, ZNF77, GPRIN2, TNFRSF12A, CHI3L2, SLC6A14, IGFBP2, ALKBH7, SLC31A1, S100A8, POU2F1, FLG, FCHSD1, AKR1D1, DNASE1L3, RPL18A, LRRC8C, TOR4A, ARSI, NUDT8, FHL2, S100A7, NMU, MAP1LC3A, SLC26A2, ARAP3, RDH16, MAOA, PRCP, CACFD1, RUSF1, SPRR2D, G2E3, FKBP5, CDC42EP5, GPX2, F2RL1, RANBP10, S100A9, C1QTNF1, GLRX, MUC15, CLOCK, HSDL2, SMG6, SDCCAG8, ERMAP, TMEM176A, SERINC2, GJB2, CCDC127, PRICKLE2, HNRNPDL

Column: mmc6.xls-Table_E5_EdgeR_analysis_FLG_het-GeneID
Caption: Table E5
Genes (924): IGFBP6, RRM2B, HGD, RMDN3, LGALS12, MYCBP2, HACL1, MRPL33, FAM114A1, ALDH3B2, NREP, MTMR6, SLC26A3, KRT6B, COL4A2, CLCN7, TINAGL1, PCBP4, ATP6V0B, BCL7B, G0S2, TSPAN6, COPE, DPYSL2, RAB8B, SLC16A14, CARS2, SRA1, PFKL, EIF4G3, POGLUT3, THYN1, FGL2, KRT79, AACS, SPINT2, CYP2R1, PPARGC1A, PGRMC1, FGFBP2, C1orf122, MTARC2, ASB1, ELOVL3, EXOSC1, BRI3BP, CSKMT, PDZK1IP1, PARD3B, NDEL1, ZNF254, FAM167A, SLC22A5, ENPP1, MOGAT1, MRPS18A, PCK1, TMPRSS11E, C2CD2, ENDOU, TMEM117, VPS26B, UBE2D2, CLDN7, TOP1, GPX3, NDUFS8, RBM47, SLC25A1, ADAM15, SIPA1, BCKDHA, CLMP, ERLIN2, CREG1, WFDC12, MPZ, DCD, CYRIB, ADAM9, CPVL, CUX2, NIPAL1, PKIB, MYH14, TMEM223, PDHA1, NDUFS7, SLC25A35, VPS25, JADE1, ARHGAP4, TSC22D2, ELF1, PPIL2, TNFRSF19, AURKAIP1, SLC1A6, RASAL1, CCL13, METTL2B, CENPB, MAN2A1, F2RL1, ITSN2, TMEM97, RCAN1, CYP4F3, TOM1, BSPRY, COL4A1, MAGEA11, CCN5, MX2, MEGF8, SGCE, ST13, GAS1, NRXN1, SGCA, ABHD5, DERA, FAM3A, HIVEP1, ZDHHC2, ALDH6A1, WRNIP1, CCP110, CLSTN3, FAM219B, TKT, RNF167, PLEK, LDHD, SCN11A, GLYATL1, RDH11, ZMIZ2, KLHDC8B, DNAH8, PRKAR2B, PLA2G7, QPCT, CPED1, GPR158, DPYSL3, ATE1, SGPP2, LSAMP, PM20D1, ERCC2, LRRC10B, LGR5, MVD, POLDIP2, KITLG, NRBF2, AGPAT1, ARPIN, SLC46A3, ADAMTS3, HSD3B1, ALDH1L1, ZNF737, AGR2, GSTZ1, ACKR3, SMUG1, MOGAT2, MANEAL, LOX, LZTR1, MCCC1, SRD5A3, ST6GALNAC4, LINGO4, DMD, PTPRG, ACSM3, RAB31, ALDOA, TG, YIF1B, TM7SF2, ADA, ATP5F1B, RILP, CHP1, FAM234A, ZNF865, NADK, PRSS8, ITIH5, ERAP1, RANBP9, DOK6, PON3, ATP2A3, CDK2AP1, ESR1, RBL2, WFDC3, AFAP1L2, ATP12A, DGKB, FITM2, CHST14, GAMT, SUGP1, GRAMD1A, PDCD10, XPO1, SLC25A24, ATF6B, TBC1D8, CCNF, PRKCSH, HTATSF1, GSTK1, MAPK8IP2, QKI, IDI1, IL17RB, PSD4, SCD, MPEG1, MYBBP1A, ALAS1, NXN, MACROD1, ARHGAP32, SCGB2A2, CYP4F2, ERP29, GCSH, ARHGAP15, FN1, LDHB, NDUFB7, COQ4, FBN1, NAA10, PSMF1, GULP1, HNRNPR, ADTRP, SYN2, MXRA5, ACSF2, PGAP3, TLCD4, SLC39A14, FUZ, TRPM3, PRDX2, PPIB, RBP4, ELN, ACTR3B, SH3BGRL2, DNASE1L2, COPG2, PEBP1, ST3GAL5, MOCS1, SPTBN5, CHCHD10, KRTCAP2, GJC3, MVK, KRT4, DDIT4, TP63, RXFP1, NECAB3, UGT2A1, LPIN1, RCN2, CAPN13, FBXL8, UBE3B, H2AJ, APOC1, ZBTB33, LPIN3, UPB1, IL6R, RPL11, MARCHF7, EPB41L2, ERV3-1, SF3B2, ATP5F1D, EFR3B, SLC25A17, SQSTM1, MGST1, LTBP1, XIAP, FABP7, ZNF675, SCAND1, MUC1, PLA2R1, ZFAND2B, AGPAT3, RPL22L1, C11orf52, NDUFS2, YARS2, TMC4, SLIT3, FASN, MMD, ABCA3, XYLB, SLC50A1, DNAH17, ZDBF2, IFI27, DDC, SPMAP2L, MPC2, ABHD14A-ACY1, SPIRE2, TREX1, TMED1, NQO1, PXMP2, TEX264, BDH1, RTP4, DLST, ALKBH3, KIF13B, CDH8, SYNE4, TMEM260, NTPCR, IBA57, FOLR2, LIPE, STRBP, CBFB, IVD, TMED3, HMGB2, CCDC61, ETS1, TTC38, MTERF2, STX6, PDXK, INSIG1, IRX6, NRG2, PSAPL1, CCDC86, RSBN1L, SMIM3, SUN1, ACSL1, PLEKHF2, AP1B1, HAO2, POLG2, CYP4F22, S100B, TWSG1, FIS1, FAM20C, SLC27A2, EMC10, ANGPTL1, FOXN2, KIFC3, DTX4, CD55, IQCM, PLIN5, IFIH1, GRIK3, MSRB1, CHI3L1, ZBED3, PAFAH2, USH2A, VCAN, AP3S2, ELOVL1, MPP7, ARHGDIA, H1-2, CNDP2, LPCAT3, KRAS, RAB12, HSD11B1, ZSCAN18, NADSYN1, CNTFR, TPK1, KIAA1191, EIF2AK3, GOT2, PLEC, FNDC4, STX10, AR, FADS2, INPP1, G6PC3, TRPM4, BCKDHB, MSMO1, CSTB, DDX21, TAF7, TNXB, GMDS, CALU, P2RY14, SEPTIN11, GABARAPL1, FAH, KLF13, LDAF1, CKAP4, PDGFRL, CACFD1, PCP4L1, TMT1A, H2BC12, PSAT1, PRKD2, PHLDA3, RNF6, NECTIN2, CXCL9, MAN1A1, ACOX3, LYPD2, ATP10D, ROS1, ITGB1, STK17B, ME1, AUH, GPT, SLC37A2, ITGB1BP1, AARS2, FN3KRP, PSME3IP1, FBP1, FASTK, KCTD12, CTSD, IL6ST, SMPD3, SEMA3G, DUSP16, RPL26, FAXDC2, GLDC, TMEM91, CCDC186, TMBIM6, GLRX, CNOT12, MEX3C, MDFIC, SEC23A, CALHM5, SERINC2, CRAT, VWA8, CYB5R2, FADS6, FNDC10, ETFRF1, SP3, FADS1, ACAD10, ALKBH5, THRSP, CDA, SLC25A18, PNLIPRP3, PLEKHN1, HMGCL, LAMA4, SULT4A1, KCNK5, GPC4, CA2, BBLN, ENPP4, FTH1, FABP4, HACL2, MFAP4, UNG, DHRS7B, PLIN2, PRRG2, MRPL53, TAB2, SLC33A2, TST, NDOR1, FLYWCH2, PMM1, RSBN1, EEA1, PITPNM2, SLC67A1, PTMA, TPD52L2, LOXL2, ZFTRAF1, HSF4, NMRK1, AWAT2, KLRK1, ACOX2, LCMT2, REST, NGF, INPP5A, NRCAM, DHCR24, CXCL10, PRDX5, SELE, PEX19, ACAT2, SYPL2, ACAA2, EMB, DOP1B, BEAN1, SORBS3, ISOC2, XDH, MYEOV, RAB29, ARL4D, BCAT2, LOXL4, HUNK, CD59, GJB4, AKR1A1, GNPAT, SUN2, CYP4F8, FRMD4B, PCYT2, NSMCE1, CHIC2, ACY1, DGAT2, SRD5A1, REEP6, DPP7, SLC24A3, FDPS, SLC31A2, SPRR4, B3GNT3, PARVB, CCNDBP1, KNSTRN, GSTM4, NPLOC4, TTLL4, LCE3D, CYB5A, ZP1, ADIPOQ, MBOAT2, ANO9, TNC, SLC44A3, SGPP1, NME3, KRT7, ZNF415, GRIK2, INPPL1, ELOVL4, MAPK13, MRPS26, TECR, CYB5R1, IDH2, RENBP, TET1, TRIL, ACSL3, PTBP3, COX8A, TTC39B, LIN7B, SGK1, DHRS3, ARHGEF6, CST6, PPP1R1A, LSM8, SHARPIN, TAGLN3, CTSL, ATP6V0A4, NSDHL, HILPDA, FIP1L1, HADH, RPS19BP1, CIDEC, ACAA1, ZNF83, PEX3, LIPH, ITM2C, RABGGTA, ABHD14B, CA6, PC, ABHD12, CPTP, MROH6, RORC, HARS1, TMEM41B, SLC16A11, TMEM141, CANT1, DDX27, CMIP, H2BC5, AP3B2, HLCS, IL20RA, ACADM, NDUFA10, HMGCS1, TCTA, PTDSS2, ZFPM1, PCCB, RRAGC, TPD52L1, CIDEA, PLEKHH1, ENC1, ACAD8, LPL, FAR2, PEX16, MFSD12, HS3ST5, RO60, TAF6L, FAM151B, CHRM1, HSD17B2, PNLDC1, PCTP, ZBTB38, TENM2, NDUFB11, CCDC142, GOLIM4, IL20RB, DIRAS3, OGFRL1, PPARGC1B, MAPKAP1, IGFL2, UBE2E2, SIL1, LURAP1L, LMO7, CELF2, HBG2, MMAB, LRRC8B, NDUFV3, NR1H3, SNX10, ELOVL5, NDUFA3, CYTH3, SREBF1, ECI1, TRIM55, APMAP, KSR1, RAD51B, IL31RA, XPOT, MIGA2, UBIAD1, ECH1, SUDS3, EMILIN3, PCP4, SLC43A2, FOXC1, GET4, CCDC57, TMEM115, KRT9, SLC39A11, AWAT1, SLC25A11, MGAT4A, ADCK1, CEP68, PLPP3, PRADC1, SHMT1, DKK2, USF2, LAMP3, HS3ST6, APOE, CTNND2, GPT2, SUOX, NR4A1, CLPSL2, LIMA1, PMVK, CNOT2, CIB1, EBP, TLCD1, CARD18, ANGPTL2, ZNF652, FBXO2, GK5, MFAP5, XBP1, ACLY, LUM, CFP, CYP3A4, ACOT2, ACSS2, NMRAL1, G6PD, PPP4R1, ANXA6, ATP5PO, MRPL38, ARPC4-TTLL3, PICK1, SCGB1D2, BET1, TRIM2, GATD3, COQ9, SNAI2, SYTL1, ANTXR1, ERBB3, RCL1, HDAC4, ACO1, PFDN5, SC5D, PGAP2, UNC5B, GOT1, RGS7, WNK2, UBE2QL1, BCAP29, NPL, ZNF263, ERAL1, FAHD2A, ZNF524, ATN1, FBH1, RASEF, ABCC9, PEX11A, DNASE2, LATS1, FAHD2B, NOL4, XCR1, GGT6, NXPH4, SAMM50, DPP8, DDO, SNX13, RNMT, VXN, FYCO1, MRPS25, EVPL, MALRD1, SLC7A4, NRG1, MAN2C1, DES, PON1, SARS1, GSKIP, MISP3, DEGS2, C2orf68, GABRE, FAT1, CERS4, ZNF90, PDE6A, CMTM8, PECR, ICOSLG, WDR81, ACP6, SIRT1, JAK2, F13A1, SP5, ITPKB, PAK1IP1, SGK2, CS, NFKBIZ, SFXN2, RPS16, TMEM219, ARPC4, CEACAM6, BTD, SLC66A1, EIF4G2, EPS8, KRT18, ALOX15B, FARSA, NTRK2, CYP27A1, CDIP1, MPDU1, DPT, PNPLA3, ZNF662, ANKDD1A, MNDA, MAPK8IP3, FBXO32, VWC2L, TMEM125, PLSCR4, AHSP, ADCY7, BCL2L14, ACSBG1, PLIN3, TAF1C, DPP10, LRG1, GAL, DSG3, UTY, DHCR7, LCN2, MECR, RGSL1, DCAKD, GCHFR, AGTRAP, WDR13, RPS4X, ZKSCAN1, DCXR, TRUB2, ZNF273, PTPN12, EPN1, DCK, ZNF544, ENPP2, PHYHD1, GGPS1, ACADVL, PADI2, CALML3, ECHDC2, AMD1, SHF, PLIN1, COPS6, LTBP2, SYT1, UBAP2, MRTFB, PDHX, D2HGDH, TMEM86A, WWC1, HMGCR, PACS2, GRIPAP1, STRN3, COL8A2, SOAT1, ETHE1, MRPL41, RPL27, TBC1D5, FDFT1, DDX41, AMACR
